Paper: PMC3161001
Source: Rummagene, which extracts columns of genes from supplementary tables. Genes are given as human symbols even where the study used another organism, and not in the table's order.

Column: 1471-2172-12-41.nxml--Gene
Caption: (Applied Biosystems, Tx, USA). qRT-PCR was performed in 96-well optical plates on a Light-Cycler **4**  qRT-PCR primer sequencesEF1αACADMS6A13HSP70ANGL4TLR3UBA1TNFα (1+2)COX2ARG1PPARγIL10IFα (1+2)MXIL1β
Genes (11): IL1A, IL10, MX1, TLR3, PPARA, ACADM, ARG1, MT-CO2, HSPA1A, UBA1, TNF
